Paper: PMC3335123
Gene lists read by software from the paper's tables and supplementary files (Rummagene). Names were converted to human gene symbols, whatever the organism studied; row order is not kept.

Column: pone.0035510.s003.xls-hccnet_txt-Supplemental_Table_S1_Gene_co-expression_network_in_Hepatocellular_carcinoma
Caption: , Suppl. **Table S1**  Gene co-expression network in Hepatocellular Carcinoma. (XLS)  Click here for additional data file
Genes (452): RPS20 HLA-DMB ARMC1 TOP2A EMP3 NPAS1 POU2AF1 FCER1G SLC5A7 RPS19 SLC27A5 RACGAP1 CD2 TPX2 SH3YL1 MAGEA12 CDK1 LAPTM5 CCL21 LUM VCX SUCLG2 CD8A BTF3 IQCC ZWINT ASPN BMP15 GDPD2 FAM163A RPLP2 LRRC59 COL6A2 EIF5A COPS5 SULT1A2 LTK MAP3K19 RGS2 RAB4A CENPE C7 RPS3 VIM GIMAP6 CCR7 ANXA2 PDGFRA FOLR2 MARS1 H2AC6 GLYAT FABP2 RUNX3 MZT2B COL11A1 PCLAF RAC2 GOLGA2 LCK HLA-B PMP22 LXN CELF2 DLGAP5 C1QB IQGAP1 OAS2 MEA1 GLUL LAMC3 CD74 GTF2H3 HCK CEP55 EXTL1 MXRA8 CD48 GTSE1 MATR3 SNAPC2 PBK CD69 NXPE4 LCP2 NEU3 SORD RGS1 S100A11 CCL2 SMCP TCF15 MEF2C AGXT HNRNPA1 HEPH RPS4Y1 IL10RA ARHGDIB ADAMTS1 ITGB2 SLC4A1 RPS11 NEUROD4 KIF14 NACA RPL13 HJURP CCT3 JCHAIN DTL PTPRC TP53TG5 MYOG EMILIN1 TYROBP CDKN3 RPL11 SH3BP1 EPHB1 ARHGAP25 C1QBP GUCY1B1 KCTD12 RNASE6 VSIG4 C5 AMBP LYPLA1 SOX10 ANXA1 DCXR AZGP1 COTL1 TPSAB1 MT1E COL6A3 STMN2 MOB4 RPL5 OR10H3 RRP15 IFI16 EPN1 QDPR NSA2 ADCY7 EXOSC4 PTGDS C8B LHFPL6 ZFP36 SLC22A6 COLEC11 DLG4 C1QA MAGEA3 IFI6 CDH11 FCN3 COL3A1 FXYD6 TTC3 POLR2K NUP133 HLA-DQB1 CASP1 MZB1 FMOD E2F8 CSF1R ECT2 KIF2C MMP2 BTN3A3 TRAF3IP3 SLC2A3 FKBP1A KLK13 USP4 CXCL9 LTBP2 SLC17A7 RALGAPA1 BTN3A1 SAMSN1 MAD2L1 MT1F CADM3 MT2A TFR2 ACTL6A FBLN5 CXCL1 ANXA3 KIF4A CYP2W1 TAF2 COL4A2 LOXL1 CYTIP ZNF205 OIP5 MELK COL1A2 BBC3 EFNB3 SDK2 IFITM3 ID4 ALOX5AP SNPH CBX1 SPDL1 CYP3A43 ITK BUB1B TGFB1I1 TMEM176A F2R FCN2 FASTK KDM5D ARVCF SLA FGFBP1 DCN GPR65 GARS1 MYL10 GSTA3 MRPL9 HMX1 HPSE2 IFNA13 THY1 HBA1 EPB41L3 ZSWIM8 KRT18 JTB SYPL1 GINS1 NUSAP1 MYL9 CD37 VTN SNF8 H2BC5 NAT8 RPS16 DOCK2 EPCAM VCAN ARHGAP33 MCM2 RAB31 OAS1 TUBA1B HHLA1 TPR TNFRSF17 HSD17B6 PCDHB1 DAP3 ADGRD2 GPRC5D MCM6 PRX F3 RAD51AP1 MT1M MFAP4 YWHAZ PSMB4 RRM2 TAGLN HMMR GZMK THEMIS2 RSAD2 PTTG1 CCT2 CD86 NDC80 RRAS2 COL5A1 ECM1 NREP AMHR2 PSMD10 DOHH RPS4X CRISPLD2 TRIP13 GPSM2 MS4A6A EFEMP2 HLA-DQA2 CELF3 GPR12 CST7 TNFRSF1B ENG EPHA3 DES DDX3Y CD3D DPT FUT5 EIF3E CHRM2 PHIP RASGRP1 CFAP74 RNASE1 MT1X GZMA ZFPM2 NEK2 RCVRN VEZF1 CKAP2 FGL2 PLEK TPT1 EIF3H CCNB1 SPARC NOX1 KIF20A ACTA2 ADAM20 C1R MT1G CD27 HCLS1 CATSPERH ALDH6A1 IFI44L CD53 PTCRA CAVIN1 ADNP MYOF BIRC5 CYP4F2 RB1CC1 TUBA1A STK3 LY86 GSTZ1 POSTN KIF18A ARHGAP15 TUBB4B CCNB2 CPA3 IL1RAPL2 UBA2 GMFG CCNA2 GGT5 SMC4 TTK ASPM APOC3 CEMP1 MKI67 NFASC RPL14 UFC1 CORO1A STMN1 NEUROD6 ITGA4 KLK10 HMGB1 RGS10 MGP RPS5 PABPC3 PRRC2C PDE1A GEM RPS6 RHOQ IFI44 CEBPE CTBP2 ALDH5A1 CCT4 AK4 IGF2 EFEMP1 HSPG2 SRGN KHDRBS1 RPL38 RPS24 RPL30 ELOC NCAPG CRHBP GRHPR CLEC4M CDC6 CGB8 SYT2 SSB NOS1 CYP11B2 MS4A4A PLAT EMC2 CHMP5 FUT7 HCN2 FGG NAMPT MT1H HLA-DQA1 CD52 UNC13A A4GALT FBN1 GBP1 ACRV1 LYPLA2 WNT10B CNIH4 RO60 KIF11 SLC22A14 KCNJ1 PGLYRP4 C1QTNF3 PSD VRTN ORM2 EVI2A MX1 SRPX TRPV6 ZNF646 CD1B AEBP1 H2BC12 SEPTIN5 RPS14 MOXD1 SERINC1

Column: pone.0035510.s003.xls-hccnet_txt-Unnamed_1
Caption: , Suppl. **Table S1**  Gene co-expression network in Hepatocellular Carcinoma. (XLS)  Click here for additional data file
Genes (372): SPANXA2 RPS11 DDX3Y NME1 ZNF611 TYMS THBD CD37 RAD51AP1 FBLN5 CD52 DPF1 PBK MT1F HCLS1 MT2A ZSWIM8 CST7 EMP3 LOXL1 ITK HLA-DQA1 DES FCER1G BGN KIF20A RPL35A GUCY1A1 UCP3 ASPN IARS1 MAP3K10 S100A6 HLA-DMB CXCL14 SRGN C7 CELF2 SAMSN1 IL1RAPL2 VSIG4 CCT3 KIF14 BUB1 SOX10 RPS16 PUF60 HERC6 ODAM MT1M MFAP4 EMC2 MAGEA3 PFKFB3 CEMP1 SULF1 RAC2 HBB RPL14 RFC4 COL6A3 LHFPL6 HHLA1 SPINT2 SLC2A14 CD163 KLK13 CD53 AURKB PTPRT RPL30 SEPTIN5 BASP1 TTK SPC25 CHRM2 FBL S100A11 GZMK MYOG PRRC2C MARS1 CD48 RPS3 BBC3 CYP4F3 C3AR1 CHEK1 OR1D2 UBE2G1 ARHGAP15 FCGR3A ITGB2 IRF9 RNASE6 KRT8 ACRV1 STMN1 PSG9 GMFG CEP350 SRPX POLR2K MKI67 SLC38A3 TUBA1A H2AC6 CASP1 H2BC12L MMUT HEATR1 AEBP1 HJURP ID4 DOHH LTK NUSAP1 MXRA8 IQGAP1 CRHBP UBA2 DLG4 FKBP1C KIF11 LIME1 CD164 CORO1A FBN1 TPSB2 CDK1 DPYSL3 GNAT1 NFASC RASGRP1 PRX RACGAP1 COL3A1 COPS5 TOMM6 PSMB4 CXCL10 RPS4Y1 CDH11 VBP1 TGFB1I1 PTPRC SLC17A7 HMX1 KIF2C NSA2 PTTG1 F2 ARHGDIG PCK2 DCXR NEK7 KIR2DL3 RGS10 C1QB F2R MOXD1 CEP55 IL7R GPR171 CXCR4 FGA ARMC1 SLC22A6 CAPZA2 DTL ZWINT H2BC12 S100A4 ENTPD1 CFAP74 ZNF646 KLRK1 THBS2 MZT2A KCNJ1 CCNA2 CCL21 CCL19 GPR183 ENG LUM ORM1 GIMAP4 SSB SMCP CD2 HLA-DQA2 KIF4A MTERF3 EPHA3 F3 MGP RAD21 CATSPERH VCX3B LBH CATSPERZ PICK1 EIF3H TUBA1C DOCK2 RPS29 HLA-B CYTIP ZNF146 STMN2 ADAMTS1 NPHS2 HPX RPS14 PMP22 SULT1A4 CD8A C1QA CLEC7A IVL ORM2 EIF1AY MT1H KIF23 CRISPLD2 PDE1A RSAD2 DLGAP5 SEMA4D NEK2 PITX3 MT1X ELOC CCNB2 ECT2 LAMA2 SLA COL1A2 EVI2A LCK THEMIS2 COLEC11 PGLYRP4 ITGBL1 POU2AF1 GEM CYP11B2 SPARC CD74 KCTD12 GINS1 GSTA1 ISG15 MELK IL10RA BCL11B GLYAT CAVIN1 LTB4R2 TMEM176B SLAMF8 CLCN1 ADCY7 RAB31 AXL SERPINC1 PTCRA IQCC CD3D MRPL13 C3orf62 GZMA FXYD6 RPLP2 IFITM2 C5AR1 MUC5AC CYP3A4 COL5A1 FMOD MS4A4A TCF4 LAPTM5 EPN1 RAB3GAP2 TERF1 BTN3A3 UBE2V2 BIRC5 SLC22A14 COL4A1 ARHGDIB TRAT1 EFEMP2 BUB1B ALOX5AP MMP2 CELF3 MT1E ADGRD2 PTGDS CDKN3 ZFPM2 NXPE4 STON1 PCLAF TOP2A FABP2 PRC1 GAS1 FOS UBE2C CCNB1 SYT2 IFI44 EVI2B ZGPAT OIP5 SSX2 SUZ12 CGB8 COL6A2 FEN1 GJB4 C1S ARHGAP25 IFNA13 MCM5 FCN2 GPR65 EFEMP1 COL4A2 PSG11 MT1HL1 MYOF ISLR CXCL8 HAX1 RBP4 NCAPG DPT LGALS1 FGL2 MAD2L1 EMILIN1 CXCL12 RRM2 SMR3B RPL5 PDGFRA EPCAM IFI44L RHO C1QTNF1 CCT7 PTGER4 ADH6 MX1 ZNF292 FGFBP1 TCF15 CLEC1B SHCBP1 BTN3A2 FLNA CDC25C OAS3 TAGLN JCHAIN CSF1R HEPH

Column: pone.0035510.s004.xls-Sheet1-Table_S2_Topological_properties_of_genes_in_the_consensus_HCC_network
Caption: Suppl. **Table S2**  Topological properties of genes in the consensus Hepatocellular Carcinoma network. (XLS)  Click here for additional data file
Genes (599): HPSE2 CD52 TPT1 HPX CHEK1 CYP4F2 LAMA2 SLC38A3 C5AR1 RGS1 TPSB2 EIF3E CD3D CEBPE ALOX5AP MT1F RFC4 JCHAIN USP4 MMP2 NEU3 MATR3 FAM163A RHO KIF4A TAGLN ZNF205 FCN2 CXCR4 BTF3 MAP3K19 UFC1 RPL30 E2F8 SUZ12 C3AR1 C7 TOMM6 CCL2 MS4A6A LAPTM5 BGN NEUROD6 PUF60 MOB4 IFNA13 MT1G CFAP74 COLEC11 CD74 SPC25 FBL CRISPLD2 BUB1 VCX CD48 FGG CGB8 PDE1A PTGER4 SPDL1 RPS4Y1 CCR7 MARS1 NACA LOXL1 SNAPC2 RPS4X ENG RAC2 WNT10B SERPINC1 SH3BP1 PITX3 EXTL1 QDPR GMFG TGFB1I1 CEP350 NUP133 LHFPL6 ASPM HSPG2 SYPL1 MZT2B SERINC1 UBA2 TOP2A IL1RAPL2 RAB4A S100A11 DPT NME1 TYROBP A4GALT COL4A1 FXYD6 ARMC1 HERC6 DCN UNC13A TUBA1B ORM1 HEATR1 TUBA1A MEF2C DOCK2 NPAS1 FMOD SOX10 STON1 PGLYRP4 CDC6 CXCL10 ARHGDIG C3orf62 HHLA1 CD37 KCNJ1 FGL2 GSTA3 ADCY7 S100A6 C1QA GSTZ1 LAMC3 PCDHB1 C1R FOS THEMIS2 ZFP36 CCT3 POSTN RSAD2 MXRA8 RPL11 CD86 CD1B GTF2H3 MAD2L1 GZMK ALDH6A1 GARS1 VCX3B GOLGA2 COPS5 COL3A1 GAS1 EIF1AY VSIG4 CDK1 ENTPD1 RPS11 DAP3 AMHR2 PSG9 ORM2 RPS16 NFASC OR1D2 HLA-DMB EIF3H FASTK MT1E GUCY1B1 SULT1A4 IGF2 APOC3 KLK13 MYL10 LGALS1 HCK ODAM RPS24 SORD LTBP2 CXCL1 TYMS EXOSC4 SLAMF8 NEUROD4 NDC80 CATSPERH CELF3 TNFRSF1B ITGB2 EPCAM RPL5 CTBP2 C1QTNF1 GIMAP4 FLNA COL5A1 PBK SEPTIN5 CAPZA2 CBX1 PMP22 CADM3 SDK2 IFI16 BUB1B CLCN1 VTN GLYAT NXPE4 THBD BTN3A3 SLC22A6 CENPE CD2 OIP5 RNASE1 RRP15 MT1H THY1 RPLP2 FBN1 GNAT1 C1S NEK7 MELK ISLR F3 IQGAP1 EIF5A SULT1A2 MMUT KIF23 S100A4 MT1M ANXA2 LTK HMMR MAP3K10 IFITM3 PTTG1 STMN1 DPF1 PCK2 TPX2 KDM5D IVL UCP3 THBS2 RGS2 GDPD2 HAX1 CXCL8 DTL RGS10 CCL19 UBE2C FCGR3A RPL13 KIF2C CD27 SUCLG2 GIMAP6 HBB IL7R ZNF646 RACGAP1 RPS14 HJURP HLA-DQA1 SYT2 CNIH4 LCK NOS1 CATSPERZ PSD PLEK RPS20 CAVIN1 SNF8 CLEC1B FKBP1A PDGFRA RAB31 KIF14 ARVCF ASPN ADH6 RAB3GAP2 PSMD10 CDC25C DOHH LYPLA1 VBP1 RPS19 FOLR2 EMC2 PFKFB3 NUSAP1 POU2AF1 EPB41L3 LYPLA2 RPS29 KIF20A CCNB2 ARHGAP33 OR10H3 ACRV1 MCM2 PTGDS MYL9 JTB CCT4 ADNP BASP1 ZNF611 ZSWIM8 GTSE1 PSG11 DLG4 KHDRBS1 EMILIN1 OAS2 RRM2 AMBP SH3YL1 HMX1 CXCL12 BCL11B TFR2 AURKB RPS3 SMC4 MOXD1 ZNF146 FCER1G CYP3A4 CYP11B2 UBE2V2 MRPL9 MAGEA12 PTCRA MEA1 ID4 HNRNPA1 GPR12 GPR171 CEMP1 CYP3A43 IARS1 TRAT1 TTK SRGN DLGAP5 GZMA CD69 MS4A4A ELOC CORO1A SPINT2 HSD17B6 CCL21 COL1A2 VRTN PTPRT TRIP13 C1QTNF3 KIR2DL3 GRHPR EVI2A IFITM2 VIM H2BC12 CDKN3 GPSM2 PLAT ARHGDIB FCN3 RAD51AP1 ISG15 YWHAZ IQCC MKI67 TAF2 PABPC3 EVI2B RALGAPA1 CHRM2 BTN3A2 ZFPM2 ZWINT MCM5 HLA-B KIF18A C5 GGT5 LBH KIF11 NEK2 CHMP5 DES CCT7 SULF1 ARHGAP15 HCN2 SPARC ITK PSMB4 CD163 RRAS2 COL4A2 TMEM176A EPN1 IFI6 CXCL9 MTERF3 TPSAB1 RO60 FUT5 ADGRD2 ACTA2 CD53 NOX1 FGFBP1 MYOG PHIP BTN3A1 GUCY1A1 ADAMTS1 HLA-DQB1 ANXA1 ANXA3 COL11A1 SNPH RBP4 IRF9 SMCP VEZF1 IL10RA RPS5 LTB4R2 TTC3 SMR3B AZGP1 ECT2 SSX2 MT1HL1 GPR183 MT2A CKAP2 RHOQ ACTL6A KLK10 EMP3 FABP2 COL6A3 TP53TG5 MX1 ITGA4 MZT2A RPL14 LRRC59 ADAM20 CYTIP CYP4F3 NSA2 AEBP1 C1QBP SPANXA2 GJB4 DCXR MFAP4 NAT8 ZGPAT CYP2W1 TRAF3IP3 MCM6 CDH11 HLA-DQA2 PICK1 TCF4 NREP SEMA4D RPL38 UBE2G1 SLA F2R CD8A FUT7 HCLS1 SLC17A7 SLC27A5 LY86 COTL1 CEP55 EPHB1 CPA3 RPL35A KRT8 CSF1R TUBB4B MZB1 MRPL13 H2BC5 PRX OAS1 PCLAF PRC1 TMEM176B GEM STK3 CCT2 CCNA2 EPHA3 CST7 CLEC4M FBLN5 NCAPG C1QB TERF1 EFNB3 LIME1 GSTA1 SLC2A14 TNFRSF17 NAMPT C8B MT1X TUBA1C MAGEA3 GBP1 CASP1 IFI44L CXCL14 EFEMP1 TRPV6 GPR65 RASGRP1 RNASE6 TCF15 H2AC6 FEN1 RAD21 BBC3 HMGB1 ECM1 LXN F2 HBA1 POLR2K CD164 PRRC2C GINS1 KCTD12 LUM RUNX3 RPS6 EFEMP2 MUC5AC STMN2 SAMSN1 GLUL SLC22A14 PTPRC ARHGAP25 CRHBP HEPH KRT18 DPYSL3 MGP COL6A2 DDX3Y IFI44 LCP2 FKBP1C KLRK1 ZNF292 BIRC5 MYOF SHCBP1 RCVRN FGA OAS3 NPHS2 H2BC12L ALDH5A1 AK4 CLEC7A VCAN ITGBL1 SLC4A1 SSB RB1CC1 SRPX SLC5A7 CCNB1 TPR AXL AGXT SLC2A3 CELF2 GPRC5D BMP15

Column: pone.0035510.s004.xls-Sheet1-Unnamed_1
Caption: Suppl. **Table S2**  Topological properties of genes in the consensus Hepatocellular Carcinoma network. (XLS)  Click here for additional data file
Genes (593): CEMP1 CEP55 HBB HLA-E CAVIN1 PCK2 CYP3A43 NOX1 IVL LCP2 KIF20A SLC22A14 RAD21 VCAN SLC5A7 NUP133 GEM PSMB9 HAX1 LHFPL6 NEU3 ISG15 KLK13 SERPINC1 RPS24 F2 TNFRSF1B IGF2 CD3D PSMB8 CNIH4 KIF11 NREP TMEM176A CFAP74 OR2S2 PSG11 MZB1 LOXL1 RALGAPA1 CD74 GOLGA2 CCT4 MAGEA3 CD2 FGL2 CYP11B2 LXN SPARC PSD MZT2B C5 ARHGAP15 UNC13A EPN1 ZNF292 EXOSC4 CD1B PDE1A MATR3 GPSM2 MX1 ZNF646 NOS1 MRPL13 CPA3 SLC2A3 GINS1 THEMIS2 PDGFRA TYROBP FCN3 RPS4X RPS16 FLNA FUT5 EFEMP2 S100A6 CCL5 HLA-DQA2 SRGN ZNF205 EVI2A LBH SMC4 SULT1A2 ADH6 RPL30 HSPG2 GAS1 SORD VEZF1 ARHGDIB KIF14 CD163 TAF2 HEATR1 ANXA1 AGXT CTBP2 STMN2 FMOD BBC3 RAB31 GTF2I VCX3B C1QTNF3 DDX3Y ALDH5A1 MCM5 MT1M RO60 MOXD1 GTF2H3 ZWINT RHO HLA-DRA GPR65 SPINT2 HMX1 HPSE2 ECM1 CD52 SLC22A6 TRAT1 EPB41L3 CCT3 BTN3A1 ACTL6A THY1 POU2AF1 RPS20 CCR7 DOHH KIF23 RAC2 SSTR3 LYPLA2 JCHAIN YWHAZ BTN3A2 BTF3 PBK EPHA3 FKBP1A C6orf15 RASGRP1 COL11A1 TUBB3 ALDH6A1 RPL5 NFASC NEK7 RRM2 COL6A3 CD53 NME1 ADAM20 FUT7 DPT EVI2B CD164 TAGLN SYT2 SLC2A14 SH3YL1 SOX10 ZNF611 UBE2V2 OAS3 VIM E2F8 H2BC5 TTC3 NACA PABPC3 MMUT C3orf62 NAT8 WNT10B LGALS1 HLA-G CD69 SMR3B UCP3 GNAT1 MXRA8 SPC25 HMGB1 EPHB1 USP4 HPX CD48 JTB CAPZA2 PTTG1 CCL2 RUNX3 C3AR1 TCF4 HLA-F GSTZ1 THBS2 KRT18 MAGEA12 DES TGFB1I1 LRRC59 FBLN5 RPL14 FCGR3A ANXA3 RPLP2 RB1CC1 CHMP5 ENTPD1 NCAPG PSMD10 GLYAT RPS4Y1 COPS5 MS4A6A COL4A2 CXCL14 TUBA1B TUBB4B CYP4F3 SHCBP1 GPR171 APOC3 MZT2A CEP350 NPAS1 OAS2 CBX1 PICK1 MS4A4A CXCL9 CELF3 CCL21 VRTN IL7R MCM6 DLGAP5 SMCP CLEC4M FCER1G RAB3GAP2 PMP22 SDK2 CATSPERZ QDPR CYTIP PTGDS LAMA2 LUM CYP2W1 CD8A RNASE1 TPX2 HHLA1 CRISPLD2 ORM1 MAP3K19 NEK2 GBP1 H2AC6 PFKFB3 NEUROD4 MT1G IQGAP1 GDPD2 CDKN3 S100A4 PLEK KRT8 HCK COL5A1 CDH11 NPHS2 EFEMP1 ADNP KIF18A TUBA1A LCK RPS3 BASP1 NUSAP1 ITGB2 CHRM2 STON1 PLAT ITK PSMB4 SNPH PITX3 TTK AEBP1 MEA1 CCL4 TOP2A TYMS UBA2 LYPLA1 CCT7 ZSWIM8 GUCY1B1 CKAP2 SPDL1 RGS10 CELF2 RPL13 BUB1 F3 HMMR EIF5A CDK1 POLR2K FGG MGP CLEC7A KIF4A EIF3E HERC6 CADM3 OR1D2 EPCAM C7 S100A11 NAMPT KDM5D GMFG DTL TOMM6 ARVCF SLC27A5 AMBP LTK LTBP2 SSB GDF2 CDSN CLEC1B FBL PTCRA SEBOX RSAD2 STMN1 CXCR4 LY86 C1QTNF1 SERINC1 MT1X SULF1 CCT2 TRIP13 CCNA2 IARS1 OIP5 EFNB3 TERF1 NXPE4 VBP1 SLAMF8 RRP15 HSD17B6 DPYSL3 FGA HJURP GPRC5D GPR183 KLK10 HCN2 MYOG NEUROD6 MTERF3 COL1A2 UFC1 EMP3 F2R PTPRC BTN3A3 CCNB1 RRAS2 ORM2 SLA CD27 RPL38 GIMAP6 IFNA13 TP53TG5 OR10H3 ADAMTS1 AZGP1 PSG9 ZFPM2 PRRC2C PCDHB1 GLUL IQCC ARMC1 RGS1 SNF8 PHIP CCNB2 EMILIN1 LTB4R2 FAM163A FABP2 CASP1 SH3BP1 HCLS1 ODAM PTPRT ARHGDIG FOLR2 SUCLG2 MFAP4 ASPN GZMA BGN IL1RAPL2 RPS5 TFR2 CXCL10 CENPE EIF3H MRPL9 COL4A1 GSTA1 PGLYRP4 ELOC GZMK C8B RBP4 IRF9 BMP15 ARHGAP33 LAMC3 CEBPE AMHR2 RCVRN C1QA BUB1B UBE2C RACGAP1 DLG4 TPT1 SRPX EXTL1 ITGA4 ARHGAP25 ADCY7 CORO1A AURKB RPS19 RPS14 MMP2 TPR ASPM GGT5 COL6A2 ENG SYPL1 IFI6 CD86 RPS11 DOCK2 HLA-DPB1 KIF2C KCNJ1 MAD2L1 TCF15 CSF1R RPS6 FOS UBE2G1 ZNF146 SEMA4D KCTD12 CLCN1 ANXA2 SUZ12 GRHPR COTL1 TUBA1C GIMAP4 IFITM2 HEPH ZGPAT MT2A SNAPC2 VCX AXL TRPV6 LIME1 RFC4 DCXR GTSE1 FGFBP1 NDC80 MT1F COL3A1 FBN1 C5AR1 THBD PRX PUF60 NSA2 H2BC12 IL10RA CXCL1 A4GALT AIF1 STK3 MYL10 RAB4A C1QB CXCL12 CDC25C RPS29 TMEM176B MYL9 DCN IFI44L POSTN ITGBL1 GJB4 H2BC9 LAPTM5 TPSAB1 MEF2C CST7 FEN1 HNRNPA1 ISLR HLA-DPA1 EIF1AY CXCL8 C1S IFITM3 MAP3K10 CRHBP VSIG4 SLC17A7 ECT2 IFI16 SLC4A1 TRAF3IP3 HLA-DMB RPL35A GPR12 CHEK1 FASTK KHDRBS1 GSTA3 GUCY1A1 PRC1 C1QBP RGS2 EMC2 TNFRSF17 IFI44 SAMSN1 RPL11 OAS1 FCN2 COLEC11 MT1H PCLAF FXYD6 ID4 CCL19 HLA-DMA MCM2 ALOX5AP CDC6 ZFP36 BCL11B CYP3A4 ADGRD2 BIRC5 MKI67 ACTA2 DPF1 ACRV1 DAP3 RNASE6 CD37 MELK PTGER4 RAD51AP1 MYOF
